Source: Rummagene, which extracts columns of genes from supplementary tables. Genes are given as human symbols even where the study used another organism, and not in the table's order.

Genes (10): GSTM5 GSTM3 GSTM4 GSTO2 GSTA4 GSTA3 GSTA5 GSTT2 GSTM2 GSTA2
Column: v1.xml-Table_1-Class

Genes (13): GPX5 GPX1 GPX4 GSTO1 GPX3 GSTT1 GPX6 GSTZ1 GSTP1 GPX2 GSTA1 GSTM1 GPX7
Column: v1.xml-Table_1-Gene

Paper: PMC2845391
